Gene lists read by software from the paper's tables and supplementary files (Rummagene). Names were converted to human gene symbols, whatever the organism studied; row order is not kept.

Genes (9): AR, JUN, GLI1, BCL2L1, MAPK1, STAT3, TYMS, VDR, IL2
Column: molecules-27-04382.nxml--Category
Caption: key proteins of the estrogen signaling pathway. The molecular docking results are summarized in **Table 2**  The docking score table of molecular docking for SsI and proteinscommon target proteins of network pharmacologySTAT3VDRBCL2L1IL2GLI1ARJUNTYMSkey proteins of the estrogen signaling pathwayERK2ESR1(ER-α)ESR2(ER-β)

Paper: PMC9316303
